Source: Rummagene, which extracts columns of genes from supplementary tables. Genes are given as human symbols even where the study used another organism, and not in the table's order.

Genes (22): BDNF, CCL2, CCL5, CSF2, CSF3, CXCL8, ICAM1, IFNG, IL10, IL13, IL15, IL17A, IL1B, IL2, IL4, IL5, IL6, IL7, IL9, SERPINE1, VCAM1, VEGFA
Column: 41593_2024_1576_MOESM11_ESM.xlsx-ED3-Unnamed_0

Paper: PMC10917679
